Source: Rummagene, which extracts columns of genes from supplementary tables. Genes are given as human symbols even where the study used another organism, and not in the table's order.

Genes (6): C2, C3, C4A, C5, C6, C7
Column: materials-15-08621.nxml--Concrete_Type
Caption: lightweight aggregates (readily available in the market) and normal weight aggregates, as shown in **Table 1**  Trail mixes and their significant propertiesPlastic TypeNormal WeightLightweightC1C2C3C4C5C6C7C8

Paper: PMC9739976
